Paper: PMC7646844
Gene lists read by software from the paper's tables and supplementary files (Rummagene). Names were converted to human gene symbols, whatever the organism studied; row order is not kept.

Column: mmr-22-06-4611.nxml--Gene
Caption: and 60°C for 1 min. The primers sequences used for qPCR are listed in **Table I**  Reverse transcription-quantitative PCR primersGAPDHHOXA11TGF-β1COL1A1COL3A1MMP-2MMP-9TIMP1
Genes (7): MMP9 COL3A1 TIMP1 MMP2 GAPDH HOXA11 COL1A1
